Paper: PMC9549388 (part 2 of 2)
Source: Rummagene, which extracts columns of genes from supplementary tables. Genes are given as human symbols even where the study used another organism, and not in the table's order.

Column: mmc3.xlsx-KEGG_metabolism-HKDC1
Genes (75): FASN, POFUT2, PDHA1, AOC2, A4GALT, SULT2B1, HACD1, EPRS1, ACP2, PGM1, BHMT, COQ6, CH25H, ALPP, HMGCS2, HADHA, DDO, CNDP1, HEXB, B4GALT3, ACAA2, OGDHL, GMPS, NEU2, KDSR, IL4I1, H6PD, BPNT2, CSAD, GPAM, PHOSPHO2, GALNT11, PANK2, ACO1, HKDC1, BCKDHA, CYP2A6, UGT2A3, ACO2, FTCD, CPS1, UGT2B17, KYAT3, GRHPR, MTHFD1, CYP51A1, GLUD2, B4GALT1, GGT5, PLPP2, ARG2, PIGQ, PNP, CYP2C9, ALDH1B1, B3GALT5, CMPK1, ADH1C, ST3GAL1, ALPI, GANC, MT-ND4, B3GALT6, GALE, ALG13, CYP1B1, CKMT1A, PLA2G3, HYAL4, PCYT1B, MTMR2, GMPPB, AFMID, HMGCLL1, BCAT1

Column: mmc3.xlsx-KEGG_metabolism-GCK
Genes (76): B4GALT2, B3GNT2, OXCT1, PAH, CARNS1, HADHB, OXSM, GALNT12, MT-ND4L, KMO, ALG14, XDH, GLB1, IDH1, SUOX, CYP21A2, HPD, CKMT2, GLUD1, MAOB, GLYCTK, HMGCR, MTHFD2, PGD, GCK, GMPPA, FUT1, ST8SIA5, ASNS, PPCS, UGT2B17, CYP3A4, MTMR3, ALPG, BCKDHB, GPAT2, ARG1, ALPP, UGT2B11, GADL1, MFNG, PIGP, ACO1, ALDH7A1, ALAD, OGDH, ADH7, GGCT, PLA2G2F, SELENOI, ECHS1, NMRK1, CYP7B1, PCYT1A, CMPK2, KYAT1, UGP2, NAGK, SI, FLAD1, COQ5, TPMT, BHMT2, GSTA5, AOX1, HACD4, CERS2, PGM2, PDHB, GLA, HYAL3, CA13, HDC, EHHADH, TM7SF2, B3GAT3

Column: mmc3.xlsx-KEGG_metabolism-GPI
Genes (72): MECR, CHAC1, MVK, CHST6, CYP7A1, HMBS, PGM1, LFNG, OXCT2, CNDP2, PGAM1, CERS3, NOS1, ADO, ST3GAL5, HEXA, RPE, XDH, UGT2B11, NME6, FUT2, CKB, GPAT4, PSAT1, MT-ND5, ADH4, NIT2, MTMR4, UGP2, GUSB, MTR, ACAT2, DBT, B3GALT5, NMRK2, HADH, DLST, HGD, COQ7, PGM3, IDH2, CSGALNACT1, HACD3, GMDS, HSD3B1, GSTA2, CA1, DLAT, MTHFD2L, PPCDC, EXTL2, B4GALT3, DHFR, KYNU, MSMO1, TXNRD1, MAOA, ECHS1, CHPT1, DPM1, SQOR, OLAH, ALPG, FMO1, PRPS1L1, ALDH9A1, UGT2B28, AOC1, GALNT13, PIGY, ENPP1, PLA2G12A

Column: mmc3.xlsx-KEGG_metabolism-PFKM
Genes (68): ST3GAL3, ETHE1, GFUS, TECR, NT5C2, MTMR8, AKR1B1, UGT1A6, PGAM2, PLA2G12B, ST8SIA1, GGT7, PRPS2, MT-ND6, EXTL3, ABAT, ENPP1, NME7, HAAO, ENPP3, RPEL1, HADHA, PGM2, PPT1, IDH3B, GPAT3, CKMT1B, GSTZ1, UAP1, ACAT2, SHMT2, NQO1, CYP27A1, TXNRD3, CSGALNACT2, CERS6, HEXA, DPM2, ACP1, FMO2, GCDH, ADH5, HEXB, ACAT1, GSTA4, ACSL6, NSDHL, IDS, GPT2, PMVK, FUT3, ACADS, MAT2B, CHAC2, CEPT1, RFNG, ALDH3B1, UGT2B28, B4GALT4, CA6, HSD3B2, GALNT14, DLD, DHFR2, ALDH2, UROS, ITPA, NOS2

Column: mmc3.xlsx-KEGG_metabolism-PFKP
Genes (71): UGT1A6, SRM, HADHA, B4GALT1, CYP8B1, B3GAT1, NT5C1A, HSD17B7, GSTO2, UAP1L1, MTMR6, GALNT16, AZIN2, NDUFS1, SRD5A1, CA7, CES1, ACADS, EXTL1, DPM3, TXNRD2, B3GNT7, UGT1A4, GGCX, UROD, ACSM1, PIGL, SLC33A1, TPK1, PKM, HEXB, ST3GAL3, PGAM4, ACADM, GPT, ACAT1, ADH6, IDH3G, EHHADH, ENPP3, ALDH3A2, FPGS, MVD, IDUA, MPST, CERS1, ALDH3B2, FPGT, FMO5, CHSY3, ACSL4, MAT1A, TKT, PLA2G1B, NOS3, GGT6, AKR1B10, BLVRB, HK3, AGPAT1, PECR, MCEE, SHMT1, PPT2, ACMSD, OPLAH, PLA2G10, NME2, PRPS1, FAH, HEXD

Column: mmc3.xlsx-KEGG_metabolism-PFKL
Genes (71): SRD5A2, IDI1, NME4, UGT1A1, AKR1D1, EXT1, ACADM, AGPAT2, GNE, NAGA, TST, CA12, UGT1A4, EBP, GALNT15, CES2, CHST1, ALDH1A3, GSTM4, CPOX, PCCA, COASY, EHHADH, OGDHL, PIGW, ABHD17A, GGT1, BDH1, HADHA, AKR1A1, B4GALT2, IDH3A, ARSB, AK7, ALG1, PKLR, PLA2G2D, VKORC1, ACSL1, SCD, ACSM2A, MTMR7, DHRS3, CHSY1, PPAT, PLA2G5, ECHS1, HK1, MAT2A, SMS, FCSK, INMT, GGH, B3GAT2, FMO3, GCLC, TKTL2, ST6GALNAC3, MAN2C1, NDUFS2, NT5C1B, CERS4, GART, ST3GAL4, GBA3, TYR, BPGM, ALDH1B1, AGXT, GLS2, AGMAT

Column: mmc3.xlsx-KEGG_metabolism-FBP1
Genes (70): TKFC, AGXT2, FUT1, UGT1A1, BDH2, UGT1A3, ABHD17B, PHGDH, IVD, AASDHPPT, CERS5, SRD5A3, GPLD1, AMD1, GSTT2, RENBP, SMOX, ENOSF1, EHHADH, ATIC, OGDH, TH, MTMR14, DHRS4, UGT2A1, DHCR24, CA5B, PLA2G2E, PAPSS2, ACSL5, ALDH7A1, MAN2B1, ODC1, HK2, ECHS1, PPOX, CHST10, AGPAT5, GGT5, EXT2, AK4, ALG2, HPSE, GYS2, ST3GAL3, GALNT18, FMO4, PTS, IDI2, ACOX3, GART, B4GALT3, NDUFS3, NME1, VKORC1L1, ACACA, GCLM, ST6GALNAC4, PLA2G2A, TKTL1, CHPF, ALDH3A1, GLS, PCCB, SCD5, OGDHL, NT5C, ABO, AKR1C4, ACSM4

Column: mmc3.xlsx-KEGG_metabolism-FBP2
Genes (67): CHST2, AOC3, UGT2B10, ASAH1, NME3, GSS, GALNTL5, ABHD17C, ASS1, NDUFS4, PLA2G3, PAPSS1, CYP2C19, OGDH, GYS1, ST6GAL1, BAAT, DCT, SC5D, CA14, HPD, HPSE2, ACOX1, FTCD, GLUL, ALG11, AK5, NANS, GCDH, ACSM5, SLC27A5, MAN2B2, CHPF2, MMUT, ALDH9A1, NT5M, ACSL3, GSTT1, ACADSB, FDPS, HADH, FUT2, PIGM, UGT1A3, GK2, SPR, PLA2G2C, FADS2, HK3, FECH, FUT9, ACACB, LCLAT1, HKDC1, UGT2A3, PSAT1, ST6GALNAC5, PFAS, NDST1, B4GALT1, SRM, VNN1, PI4KA, GOT1, TALDO1, ECHS1, AKR1C2

Column: mmc3.xlsx-KEGG_metabolism-ALDOC
Genes (66): AMACR, CHST4, SMS, ST3GAL1, NANP, CYP2B6, ASL, MTFMT, UGT2B17, AOC2, GCK, GOT2, MANBA, VNN2, ST6GAL2, AKR1C3, ACADS, ACYP2, GK, PIGX, NT5C3A, HAO2, GSTM3, SEPHS2, GALNT10, HIBCH, FUT4, DSE, HADHA, PLA2G4E, RPIA, NDST2, AK2, ELOVL1, CA9, ASPA, PI4KB, PSPH, DHCR7, ACAD8, B4GALT2, ELOVL5, NDUFS5, PLA2G2F, UGT2B10, HK1, NME1-NME2, UGT1A9, GGPS1, AKR1B1, MBOAT1, DLST, ACAT2, GLUD2, SGSH, COX10, GYG1, ALG3, ST6GALNAC6, DHRS4L2, ACSM3, LAP3, ACSBG1, ASAH2, TYRP1, PAICS

Column: mmc3.xlsx-KEGG_metabolism-ALDOA
Genes (66): CA3, G6PC1, ACOX2, MGST1, GLUD1, DLD, EHHADH, UGT2B11, AK9, NDUFS6, NDST3, GCAT, ALDH2, CYP3A5, UGT1A9, ADSS1, ST3GAL2, DHRS9, GPAM, ADSL, TAT, PI4K2A, ENGASE, ACSM2B, COX15, MBOAT2, ACAT1, ACER2, DERA, HK2, HNMT, NPL, AMT, ANPEP, B4GALT3, AKR1B10, AK1, GALNT2, HGSNAT, AMD1, GLB1, PDSS1, UGT2B7, PIGV, ACADM, HAO1, ACACA, GYG2, SEPHS1, CHST11, ACSBG2, ELOVL2, ACYP1, ALG9, LIPA, PLA2G12A, NT5C3B, DDC, MGAT5B, PLA2G4A, HADHA, ST3GAL3, ST3GAL1, MTAP, CYP11B1, FADS1

Column: mmc3.xlsx-KEGG_metabolism-ALDOB
Genes (64): JMJD7-PLA2G4B, ACSM6, B3GLCT, HSD17B4, CHST12, GBE1, ECHS1, GSTA5, NT5C1B-RDH14, MAOB, UGT1A10, HKDC1, B4GALT4, ACADL, ALG12, ATIC, ACER1, ST3GAL2, ST8SIA1, ALAS1, POMGNT2, HEXA, UGT2B28, MTR, CEL, FUCA1, CYP11B2, CAT, DBH, NAGLU, PIGN, ELOVL2, NDUFS7, MRI1, PNPT1, RBKS, G6PC2, ALDH2, PDSS2, PI4K2B, RDH8, MGST3, GPAT2, AOC1, ADSS2, ALDH3A2, GALNT3, CMAS, CA5A, ACACB, ELOVL3, NDST4, PSTK, CPS1, HYKK, PLA2G12B, MMAB, UGT2B7, IL4I1, BCAT2, AGPAT3, EHHADH, CBR1, SUCLG1

Column: mmc3.xlsx-KEGG_metabolism-TPI1
Genes (63): SACM1L, GPAT4, NT5E, SEPSECS, AKR1D1, PLA2G1B, PGM1, ADSL, UGT1A10, L2HGDH, SUCLG2, G6PC3, HADH, AK8, POGLUT1, CA8, TYMS, RDH10, CHST13, ELOVL4, SCP2, UGT1A8, GLCE, AKR1C3, ALG6, ENTPD3, GRHPR, PNMT, NDUFS8, ACOX3, ECHS1, MLYCD, GSTP1, GSTA2, GOT1, BCAT1, CYB5R1, HEXB, FUT9, AGPAT4, FUCA2, PHYKPL, PFKM, PIGB, APRT, ALDH1B1, ACADSB, ALAS2, UGT1A6, SMOX, ALDH3A2, PLA2G4B, APIP, PYGL, GALNS, MAOA, SOAT2, B3GALNT2, ACER3, HMOX1, GALNT1, DHDDS, HPD

Column: mmc3.xlsx-KEGG_metabolism-GAPDH
Genes (60): PGM2, PGP, PLA2G5, ACADVL, AGA, CHST3, FUT4, GAD1, MIF, GSTM1, ENOPH1, ABAT, NDUFV1, GSTA4, CA2, PYGM, UGT1A4, ALDH2, GALNT6, ALDH7A1, HS2ST1, THTPA, NUS1, GNPAT, MAOB, SOAT1, ENTPD8, PFKP, GOT2, ELOVL5, ALG8, GPAT3, PLA2G4C, GXYLT1, AKR1C4, ASPNAT, POMK, DEGS1, UGT1A5, CYB5R3, COMT, QDPR, ACAT2, PIGF, HADH, NMNAT3, ALDH1B1, ACOX1, HMOX2, DPYD, NT5C2, ALDH1L1, GLB1, ALDH3B1, PIPOX, UGT1A8, RDH11, SUCLA2, ACOT8, INPP5F

Column: mmc3.xlsx-KEGG_metabolism-GAPDHS
Genes (61): AGPAT1, ALDH3A2, HADHA, LRTOMT, RDH12, GNS, PYGB, PRPS1L1, CHST7, FUT5, ASH1L, ELOVL6, AGXT, ALG10, UGT1A5, ADI1, GSTM5, GALNT4, PCCA, FNTA, CYP2R1, LCT, MARS2, ACAT1, RIMKLB, HS6ST1, HSD11B1, HSD17B10, GLYAT, ALDH3B2, GBA1, PLA2G2A, UGT1A1, PFKL, CYB5R2, NT5C1A, ALDH9A1, MAOA, GPT2, BAAT, ENTPD1, PLA2G4D, DPYS, DEGS2, BLVRA, SDHA, PCBD2, GCDH, PIP5K1C, CA4, NMNAT1, GXYLT2, GAD2, PIGO, ALDH7A1, UGT2B15, ALDH1L2, ADPRM, NDUFV2, GSTO2, CRPPA

Column: mmc3.xlsx-KEGG_metabolism-PGK2
Genes (56): NT5C1B, ALDH1A3, KYAT3, FUT6, PCCB, DOT1L, PLPP1, ALG10B, PLA2G4F, UGT2B15, GPAA1, CYP27B1, AOC3, PCBD1, FBP1, ACSL6, CYB5R5, GALNT9, RDH16, MGST2, ACAA1, MAOB, MTHFR, FNTB, RIMKLA, PRPS2, AGPAT2, FKTN, NDUFV3, SDHB, ELOVL7, GSTM4, CHST15, GBA2, TAT, GLUL, ALDH9A1, LALBA, AGL, CANT1, ALDH1B1, SGMS1, HSD11B2, COLGALT1, UPB1, ABAT, HS6ST2, ALDH3B1, UGT1A3, HEXA, GPT, PIP5K1A, UGT1A7, PLA2G2C, NMNAT2, BLVRB

Column: mmc3.xlsx-KEGG_metabolism-PGK1
Genes (56): SGMS2, NDUFA1, PIP5K1B, NAGS, CYB5R4, ENTPD4, GALNT7, ACAA2, COLGALT2, AMY1C, ENPP1, SDR16C5, PAH, EHMT2, FKRP, PLPP3, FBP2, NT5C, HS6ST3, UST, SDHC, SHMT2, RCE1, ALDH3B2, MTHFS, ALDH3A1, ALDH5A1, HEXB, FOLH1, HSD17B12, ACOT4, AOC2, PLA2G6, ACSL4, ALDH7A1, IL4I1, PIGK, STT3A, KYAT1, UGT2B10, ACOT12, GSTA1, GADL1, ECHDC1, AGPAT5, UGT2A1, FUT7, MAOA, GSTT2, PLA2G4E, AKR1C1, PRPS1, B4GALT1, CYP24A1, UGT2B4, UGT1A7

Column: mmc3.xlsx-KEGG_metabolism-PGAM1
Genes (53): HADHB, LDHAL6A, SDHD, EHMT1, PIP5KL1, UGT2A2, GALNT8, PLB1, PLOD3, GLDC, STT3B, HK3, UGT2A3, UGT1A9, ALDH9A1, CARNS1, RXYLT1, ASPA, ACSL1, GSTM2, CHST14, PFKFB1, UGT2B4, HMGCS1, CYP7B1, NT5M, ST3GAL6, TH, NDUFA2, ZMPSTE24, SHMT1, MCEE, RGN, AMY2A, HSD17B6, LCLAT1, ALDH1A3, B4GALT2, HACD2, HS3ST1, SMPD1, AOC3, ENTPD5, ST20-MTHFS, ENPP3, DNMT1, PLA2G4A, GSTT1, ACOT2, ACY1, AADAT, PIGS, PLPP2

Column: mmc3.xlsx-KEGG_metabolism-PGAM2
Genes (50): ACOT1, JMJD7-PLA2G4B, UGT2A2, TPH2, POC1B-GALNT4, HK1, LDHAL6B, OCRL, LPIN1, PLAAT3, GSTA3, MIOX, KMT2A, SULT1E1, NUDT12, UGT2B7, ALDH3A1, POMT1, ENTPD6, IDNK, MMUT, PCCA, GAD1, PIGT, LRAT, UGT2B17, ABHD14A-ACY1, CARNMT1, B4GAT1, NT5C3A, FH, HMGCS2, AMY1A, GLDC, SMPD2, GLA, AMT, MBOAT1, ST8SIA1, HACD1, CNDP1, DNMT3A, GSTM3, AOC2, PFKFB2, RPN1, ICMT, ACSL5, NDUFA3, HS3ST2

Column: mmc3.xlsx-KEGG_metabolism-PGAM4
Genes (50): UGT2B11, AMY2B, FADS2, NT5C3B, LPIN3, GLYCTK, HS3ST3B1, CTPS1, DNMT3B, HMGCL, DPYD, SMPD3, MDH1, DLD, COXFA4, RGN, POMT2, LDHA, LARGE1, UGT1A10, TPH1, RPN2, PLA2G4B, SUCLG1, GSTO1, UGDH, HSD17B1, ALDH3B1, MBOAT2, A4GALT, AMT, DGAT1, ALOX15, C1GALT1, NADSYN1, CNDP2, HACD4, AKR1B1, HK2, PCYOX1, PCCB, INPP5B, PFKFB3, ACSL3, MGST1, PTGS1, PIGU, ACOT7, KMT2D, GAD2

Column: mmc3.xlsx-KEGG_metabolism-ENO3
Genes (50): LDHB, AMY1B, AHCYL2, GCSH, ABAT, SUCLG2, MOCS1, ALDH3B2, CTPS2, DLD, AGPAT3, HSD17B2, HKDC1, KMT2C, HMGCLL1, HACD3, CNDP1, UGT2B28, GSTT2B, CYP1A2, AWAT2, ACOX3, NT5C1B-RDH14, NAMPT, B3GALNT1, PFKFB4, BAAT, LARGE2, PTGS2, DAD1, MDH2, PGAP1, MGST3, CARNS1, LPIN2, INPP5E, ALDH2, ALDOC, UGP2, SMPD4, UGT1A8, HS3ST3A1, MCEE, C1GALT1C1, PLA2G4C, AKR1B10, DDC, ACSBG1, DPYS, COXFA4L2

Column: mmc3.xlsx-KEGG_metabolism-ENO2
Genes (47): AHCYL1, NDUFA5, UGT1A6, ALDH1A3, LDHC, GSTP1, PLPP5, CYP2C8, PNPLA4, AGPAT4, TECR, PFKM, ENPP7, PIGZ, PC, AMDHD2, TIGAR, AKR1A1, ACOX1, KMT2B, CD38, POLR1A, HSD17B6, MAOB, OXCT1, SAT2, ACSBG2, GCNT1, SUCLA2, TUSC3, TREH, HS3ST5, UGT1A5, NT5E, ALDH5A1, GCSH, ALDH3A2, B3GNT2, PTGES, MMUT, MOCS2, DAO, SYNJ1, PLA2G4D, ALDOA, UPB1, GSTK1

Column: mmc3.xlsx-KEGG_metabolism-ENO1
Genes (45): PIGG, MAOA, SYNJ2, AGXT2, CRYL1, CERK, CPT1A, UGT2B15, ALDH1B1, RPE65, HSD17B7, AHCY, CYP2C9, HIBCH, PFKP, PLA2G4F, SAT1, HYI, ALDH6A1, BST1, HPGDS, POLR1B, GCNT3, PGM1, ACOT4, DDOST, PLPP1, UGT1A4, B3GNT3, PCK1, GNPNAT1, GPHN, LDHD, KMT2E, ALDOB, KHK, PNP, GLUD2, PLPP4, ALDH3A1, OXCT2, PTGES2, NDUFA6, ACAA1, GSTM1

Column: mmc3.xlsx-KEGG_metabolism-ENO4
Genes (44): PFKL, PLPP1, HSD17B8, GNPDA1, NDUFA7, NSD1, RDH5, PCK2, HADHA, PLPP3, CYP2C19, UGT1A1, PIK3CA, RPE, GLYCTK, B3GNT4, BCAT2, LDHAL6A, SORD, NADK, ACOT2, FBP1, GCNT4, GATM, HPRT1, HIBADH, DOLPP1, ALDH7A1, DGKZ, MAOB, PGM2, CPT1B, GLO1, EPHX1, AACS, UGT1A7, GSTM5, GLUD1, POLR1H, ALDH2, ADH1A, PLA2G6, MOCOS, PTGES3

Column: mmc3.xlsx-KEGG_metabolism-PKM
Genes (43): AKR1B1, HK3, PDHA2, MOGS, POLR1F, CYP2J2, GCNT2, NADK2, ALDH6A1, PLB1, UGT2B4, ALDH4A1, PLPP3, HAGH, IMPDH1, ST3GAL1, BCAT1, PLPP2, LDHAL6B, MGAM, RPEL1, MGST2, HSD17B12, NSD2, MAOA, ALDH3A2, GAMT, EHHADH, AOX1, DGKD, ALDH9A1, NDUFA8, CYP2B6, UGT1A3, PIK3CD, BDH1, GNPDA2, FBP2, CPT1C, HOGA1, CBR1, ACOT1, ADH1B

Column: mmc3.xlsx-KEGG_metabolism-PKLR
Genes (41): LDHA, GFPT2, NDUFA9, ALDH1A2, PDHA1, NOS1, GSTA1, POLR1E, ECHS1, ST3GAL2, XYLB, ACOT7, CHDH, DGKI, LPIN1, GLUL, CPT2, ALDH1B1, AGXT2, PFKM, GRHPR, ALDH2, HK1, SULT2A1, BDH2, NSD3, AFMID, CYP2E1, PIK3CB, PLPP2, UGT2B10, GANAB, NNT, IMPDH2, CBR3, PLAAT3, AKR1B10, MGAM2, ADH1C, CYP1A1, UGT2A2

Column: mmc3.xlsx-KEGG_metabolism-PDHA2
Genes (37): NDUFA10, UGT1A9, SETD1B, MAN1B1, LDHB, ALDH1A1, ALDH7A1, ST6GALNAC1, ADH7, NOS2, THEM4, PIK3CG, GCLC, PFKP, PDHB, CAD, GFPT1, HK2, CYP3A4, ME2, ACADM, ALDH3A2, AKR1B1, NNMT, ECI1, DGKA, SGPP1, LPIN3, ALDOC, GUSB, POLR2A, GSTM2, GAA, PRXL2B, CYP1A2, NME6, LPCAT4

Column: mmc3.xlsx-KEGG_metabolism-PDHA1
Genes (38): NME7, GANC, ALDH9A1, THEM5, PFKL, NDUFAB1, ADH4, GSTA3, LDHC, HKDC1, ALDH1B1, SETD1A, ALDOA, LPIN2, UGT2B7, CYP2A6, B3GNT6, SGPP2, POLR2B, DLAT, TBXAS1, CYP26A1, ECI2, ME3, AOX1, GCLM, AKR1B10, ENPP6, GLS2, CYP3A4, MLYCD, PTEN, CYP3A5, UXS1, BHMT, NOS3, MAN1A2, DGKE

Column: mmc3.xlsx-KEGG_metabolism-PDHB
Genes (33): CDA, ADH5, GSTO1, GSS, B4GALT5, PLPP5, DMGDH, NDUFA11, GLS, INPP5D, SPHK1, ALDH6A1, DCXR, NME2, CYP26B1, DGKB, CYP4A11, MAN1C1, GCK, ACAT2, AOX1, SETD2, UGT1A10, PTGDS, ALDH7A1, POLR2C, ENPP2, SI, ARG2, ALDOB, CYP3A7, CYP2E1, ME1

Column: mmc3.xlsx-KEGG_metabolism-DLAT
Genes (31): ALDH9A1, HPGDS, G6PC1, PC, TPI1, NME4, POLR2D, TYMP, ACAT1, SETD3, MAN1A1, CYP3A7-CYP3A51P, ASMT, CPS1, CYP4A22, GPI, ARG1, SPHK2, UGT1A8, ADH6, SORD, CDO1, CYP2F1, CYP26C1, GSTT2B, PIPOX, PLPP4, GDPD3, NDUFA12, INPPL1, DGKH

Column: mmc3.xlsx-KEGG_metabolism-DLD
Genes (30): SARDH, POLR2E, OAT, AKR1C3, CYP2S1, MDH1, GDPD1, PGM1, AOX1, G6PC2, TKFC, GFPT2, GSTK1, DHDH, NDUFA13, CYP2E1, DGKZ, ADH1A, DPYD, SGPL1, TPO, UGT1A5, DGKG, PIK3C2G, CYP1A1, NME1, GOT1, AANAT, SETD7, MGAT1

Column: mmc3.xlsx-KEGG_metabolism-LDHAL6A
Genes (29): CYP3A4, DGKQ, DPYS, CYP1A2, PIK3C2A, ACSF3, MAN2A1, DGKD, GOT2, UGCG, AKR1C1, AOX1, G6PC3, PYCR3, HPGDS, KMT5A, TMEM86B, GNMT, UGT2B15, ADH1B, PTGIS, NME3, CYP1A1, NDUFB1, PGM2, GFPT1, CRPPA, POLR2F, MDH2

Column: mmc3.xlsx-KEGG_metabolism-LDHAL6B
Genes (29): UGP2, ADH1C, PIK3C2B, PGM2L1, NDUFB2, UPB1, DGKI, ADH1A, CYP1B1, PPAT, NME1-NME2, PLD1, PYCR2, ABAT, FH, UGT1A7, GBA1, MPST, CBS, DHDH, NAT8, SETDB1, FAHD1, POLR2G, DGKK, CYP2A6, CYP1A2, ALOX5, MAN2A2

Column: mmc3.xlsx-KEGG_metabolism-LDHA
Genes (26): AGXT2, CYP19A1, SETDB2, CYP1B1, AK9, PCK1, LTA4H, CHPT1, UGDH, PLD2, DGKA, NDUFB3, MIF, UGT2B4, INPP4A, ADH7, CYP2A13, MGAT2, ADH1B, POLR2H, PYCR1, CYP2A6, TST, CYP2B6, GBA2, GPI

Column: mmc3.xlsx-KEGG_metabolism-LDHB
Genes (25): UPP2, MCCC1, POLR2I, UGT2A2, INMT, SETMAR, PCK2, FUT8, B4GALT6, INPP4B, ENTPD3, CYP4F2, PRODH, DGKE, GSR, ADH4, LDHAL6A, CYP2C8, NDUFB4, CEPT1, CTH, PLD3, GALK1, ADH1C, CYP7A1

Column: mmc3.xlsx-KEGG_metabolism-LDHC
Genes (25): UGT2A1, PIKFYVE, ENTPD8, POLR2L, ADH5, ADH7, SDS, CYP2D7, DGKB, SUV39H1, CYP2C9, IDH1, GLB1, NDUFB5, PLD1, B4GALT1, CYP4F3, GALT, ACAT2, UPP1, MCCC2, GUSB, PLD4, LDHAL6B, IL4I1

Column: mmc3.xlsx-KEGG_metabolism-ADH1A
Genes (25): SDSL, SUV39H2, GALE, NDUFB6, ADH4, IDH2, ACAT1, DGKH, AOC1, CYP2D6, HCCS, UCK1, AUH, POLR2J, LDHA, UGT8, CYP2C18, PLD2, LTC4S, B4GALT2, ALDH4A1, UGT2A3, ENTPD1, PIP4K2C, ADH6

Column: mmc3.xlsx-KEGG_metabolism-ADH1B
Genes (25): CP, CAT, UGT2B17, GGT1, SRR, ALDH18A1, LDHB, CANT1, GAL3ST1, ADH5, ALDH2, NDUFB7, DGKG, CYP2S1, HMGCL, PGD, HSD11B1, B4GALT3, PIP4K2A, PMM2, GALC, UCK2, KMT5C, POLR2J3, PLD3

Column: mmc3.xlsx-KEGG_metabolism-ADH1C
Genes (23): CYP3A4, NDUFB8, ENTPD4, LPCAT2, DGKQ, ADH6, LDHC, HMGCLL1, G6PD, PMM1, UCKL1, HEPH, ALDH3A2, GAL3ST1, LAP3, PIP4K2B, ST6GAL1, UGT2B11, POLR2J2, KMT5B, PLD4, GGT5, CBR1

Column: mmc3.xlsx-KEGG_metabolism-ADH7
Genes (23): PLCB1, OXCT1, ALDH3B1, ALDH1B1, ENTPD5, FXN, GPX6, TK2, LPCAT1, P4HA2, UGT2B28, LCAT, ST6GAL2, TXNDC12, CYP3A5, NDUFB9, CBR3, ARSA, DGKK, EZH1, GMPPB, MDH1, POLR2K

Column: mmc3.xlsx-KEGG_metabolism-ADH4
Genes (22): ENTPD6, GPX6, MDH2, OXCT2, POLR3A, ALDH7A1, GPX7, TK1, DGAT1, PLCB2, UGT2A1, MGAT3, P4HA3, NEU1, ALDH3B2, PLA2G10, PAFAH1B1, CYP3A7, EZH2, UGT1A6, NDUFB10, GMPPA

Column: mmc3.xlsx-KEGG_metabolism-ADH5
Genes (22): GPX2, UGT1A4, NUDT16, ALDH9A1, P4HA1, PAFAH1B2, UGT2A3, POLR3B, MGAT4A, PLCB3, NDUFB11, PRDM2, GPX7, ALDH1A3, DGAT2, SDS, PLA2G2D, CYP3A7-CYP3A51P, GMDS, UMPS, NEU3, AACS

Column: mmc3.xlsx-KEGG_metabolism-ADH6
Genes (21): MGAT4B, PLA2G2E, POLR3C, PRODH2, NEU4, CYP4A11, PLCB4, PRDM6, ITPA, MOGAT3, MPI, UGT2B17, GPX2, GPX3, ACAT2, PAFAH1B3, ALDH3A1, NDUFC1, CMPK1, UGT1A1, SDSL

Column: mmc3.xlsx-KEGG_metabolism-AKR1A1
Genes (20): PLCD1, GOT1, PLA2G3, PRDM9, POLR3D, UGT1A3, CEL, NDUFC2, NEU2, XDH, GPX1, UGT2B11, PLA2G7, ACAT1, UGT2A1, MGAT4D, GPX3, RRM1, MAOB, FCSK

Column: mmc3.xlsx-KEGG_metabolism-ALDH2
Genes (20): NDUFC2-KCTD14, GPX5, PLA2G2F, PRDM7, PNPLA2, NUDT2, HMGCS1, UGT2A3, FPGT, RRM2B, UGT2B10, MAOA, POLR3E, PAFAH2, GLA, UGT2B28, MGAT5, PLCD3, GOT2, GPX1

Column: mmc3.xlsx-KEGG_metabolism-ALDH3A2
Genes (18): PLCD4, UGT2B17, AOX1, GPX5, POLR1C, SDHA, CAMKMT, PNPLA3, MGAT5B, UGT1A9, UGT1A6, HOGA1, RRM2, PLA2G12A, GPX8, GMPS, HMGCS2, GFUS

Column: mmc3.xlsx-KEGG_metabolism-ALDH1B1
Genes (16): NME6, UGT2B7, TMLHE, MGAT4C, PLCE1, GPX8, PLA2G12B, UGT2B11, UGT2A1, CYP2E1, POLR3K, GMPR, UGT1A4, DAO, PNLIP, SDHB

Column: mmc3.xlsx-KEGG_metabolism-ALDH7A1
Genes (15): PNLIPRP1, UGT2A3, GPX4, NME7, UGT2B28, L3HYPDH, GMPR2, PLA2G1B, POLR1D, UGT1A10, ALDH2, UGT1A1, SDHC, CYP2J2, PLCG1

Column: mmc3.xlsx-KEGG_metabolism-ALDH9A1
Genes (14): POLR3H, ODC1, PLCG2, UGT2B17, GDA, UGT1A3, CYP2U1, ALDH3A2, PNLIPRP2, UGT1A8, PLA2G5, NME2, UGT1A6, SDHD

Column: mmc3.xlsx-KEGG_metabolism-ALDH3B1
Genes (14): UGT2B11, UQCRFS1, POLR3GL, NME4, UGT2B10, PNLIPRP3, PLCZ1, GUK1, UGT1A5, SRM, CYP4A11, ALDH1B1, PLA2G2A, UGT1A4

Column: mmc3.xlsx-KEGG_metabolism-ALDH3B2
Genes (14): POLR3G, UGT2B28, MT-CYB, ALDH9A1, LIPC, UGT1A9, NME1, UGT1A1, CYP2C19, PLA2G2C, PLCH1, PKM, SMS, UGT2B15

Column: mmc3.xlsx-KEGG_metabolism-ALDH1A3
Genes (14): NME3, CYC1, UGT2B7, PKLR, UGT1A3, BBOX1, CYP4F8, UGT1A7, RRM1, UGT1A6, LIPF, PLCH2, POLR3F, PLA2G4E

Column: mmc3.xlsx-KEGG_metabolism-ALDH3A1
Genes (14): IMPA2, PLA2G4A, UGT2B10, UGT1A4, POLA1, UQCRC1, UGT2B4, RRM1, PLOD1, LIPG, NME1-NME2, UGT1A10, RRM2B, ALOX12

Column: mmc3.xlsx-KEGG_metabolism-ACSS1
Genes (14): UQCRC2, DUT, UGT1A9, UGT1A1, RRM2B, IMPA1, UGT2A2, ALOX12B, JMJD7-PLA2G4B, LPL, POLA2, UGT1A8, RRM2, PLOD2

Column: mmc3.xlsx-KEGG_metabolism-ACSS2
Genes (13): UGT1A3, UGT1A5, COMT, PRIM1, UGT2B7, BPNT2, PLA2G4B, MPO, AGK, RRM2, PLOD3, UQCRH, ALOX15B

Column: mmc3.xlsx-KEGG_metabolism-GALM
Genes (13): COLGALT1, LRTOMT, CDIPT, UGT2B10, UQCRHL, MGLL, PRIM2, CYP2B6, UGT2B15, NAT2, DGUOK, PLA2G4C, UGT1A10

Column: mmc3.xlsx-KEGG_metabolism-PGM1
Genes (13): UQCRB, UGT1A8, ISYNA1, POLD1, UGT1A7, COLGALT2, CYP2C8, UGT1A9, PLA2G4D, MOGAT1, HSD17B3, POLR1A, NAT1

Column: mmc3.xlsx-KEGG_metabolism-PGM2
Genes (11): PLA2G4F, CYP2E1, UGT2B7, UGT2B4, UQCRQ, INPP1, POLR1B, MOGAT2, CYP2C9, UGT1A5, POLD2

Column: mmc3.xlsx-KEGG_metabolism-G6PC
Genes (11): POLR1H, GLA, EPHX2, PLA2G6, INPP5K, UGT1A10, UGT2A2, GSTA5, UGT2B15, UQCR10, POLD3

Column: mmc3.xlsx-KEGG_metabolism-G6PC2
Genes (10): UGT1A7, UGT1A8, INPP5J, POLR1F, ALOX15, UQCR11, POLD4, PLB1, CYP3A5, GSTA2

Column: mmc3.xlsx-KEGG_metabolism-G6PC3
Genes (9): POLE, AKR7A2, INPP5A, GSTA4, POLR1E, UGT2B4, UGT1A5, COX10, PLAAT3

Column: mmc3.xlsx-KEGG_metabolism-ADPGK
Genes (9): MT-CO3, MINPP1, AKR7A3, LPCAT2, POLR2A, GSTO2, POLE2, UGT2A2, UGT2B15

Column: mmc3.xlsx-KEGG_metabolism-BPGM
Genes (9): MT-CO1, ITPKB, UGT1A7, GSTM4, ALDH3B1, POLR2B, POLE3, RETSAT, LPCAT1

Column: mmc3.xlsx-KEGG_metabolism-MINPP1
Genes (9): ITPKA, ALDH3B2, POLE4, POLR2C, LPCAT4, UGT2B4, CYP27C1, GSTT2, MT-CO2

Column: mmc3.xlsx-KEGG_metabolism-PCK1
Genes (8): ALDH1A3, POLR2D, LPCAT3, GSTT1, ITPKC, UGT2A2, COX4I2, UCK1

Column: mmc3.xlsx-KEGG_metabolism-PCK2
Genes (8): CYP1A2, COX4I1, POLR2E, ITPK1, LYPLA1, GSTM3, UCK2, ALDH3A1

Column: mmc3.xlsx-KEGG_metabolism-Unnamed_69
Genes (8): ADH1A, POLR2F, COX5A, PLA2G15, UCKL1, CYP2E1, MGST1, IPMK

Column: mmc3.xlsx-KEGG_metabolism-Unnamed_70
Genes (8): NT5C2, COX5B, MGST3, POLR2G, IPPK, CYP2C8, LYPLA2, ADH1B

Column: mmc3.xlsx-KEGG_metabolism-Unnamed_71
Genes (8): NT5C1A, GSTP1, COX6A1, POLR2H, CYP2A6, PNPLA6, ADH1C, MIOX

Column: mmc3.xlsx-KEGG_metabolism-Unnamed_72
Genes (7): ALDH6A1, NT5C1B, POLR2I, GSTM1, PNPLA7, ADH7, COX6A2

Column: mmc3.xlsx-KEGG_metabolism-Unnamed_73
Genes (7): GPCPD1, ADH4, COX6B1, GSTM5, NT5C, TPI1, POLR2L

Column: mmc3.xlsx-KEGG_metabolism-Unnamed_74
Genes (6): POLR2J, MGST2, ADH5, COX6B2, CHAT, NT5M

Column: mmc3.xlsx-KEGG_metabolism-Unnamed_75
Genes (6): POLR2J3, GSTA1, ADH6, COX6C, ACHE, NT5C3A

Column: mmc3.xlsx-KEGG_metabolism-Unnamed_76
Genes (5): COX7A1, GSTM2, CHKA, POLR2J2, NT5C3B

Column: mmc3.xlsx-KEGG_metabolism-Unnamed_77
Genes (5): NT5C1B-RDH14, CHKB, COX7A2, POLR2K, GSTA3

Column: mmc3.xlsx-KEGG_metabolism-Unnamed_78
Genes (5): GSTO1, COX7A2L, POLR3A, NT5E, PHOSPHO1

Column: mmc3.xlsx-KEGG_metabolism-Unnamed_79
Genes (5): PCYT1B, UPP2, COX7B, POLR3B, GSTT2B
